Paper: PMC3718780 (part 2 of 4)
Source: Rummagene, which extracts columns of genes from supplementary tables. Genes are given as human symbols even where the study used another organism, and not in the table's order.

Column: pone.0068415.s017.xlsx-HMDM-Unnamed_31
Caption: , **Table S4**  The differentially expressed genes in the Illumina study. (XLSX)  Click here for additional data file
Genes (2433): VGF, BCAR3, TSC22D1, APCDD1L, VLDLR, GIMAP6, CPAMD8, C6orf136, AIMP2, QTMAN, TIMM44, SPECC1L, FAM219B, PPT1, CXCL16, CA2, TNIK, CDC42SE2, CAPN3, PTPN13, MLLT10, DHRS9, DENND5A, VNN2, E2F3, CEBPD, FPR1, ADCK1, APEX1, NSUN5, TUT4, P2RX4, ARHGEF3, NUP62, GPD1L, IL2RA, KIFC2, ACOX3, OXA1L, GPI, HSPBAP1, IRS2, NOL3, ZBTB21, DEXI, PABPC4, HLA-DQB1, DCSTAMP, BBX, RGS16, ATG4C, DBP, CD9, CCPG1, KMO, IL36G, HIBADH, PEMT, RPS4X, DHDDS, TFAP2A, GABARAPL1, SRGAP1, NCEH1, IER5, CACNA2D4, PGAM1, GSTK1, SLC16A10, TKT, PPAT, SUMF2, LAMTOR4, TPRA1, LYPLAL1, SYN1, ANG, ZDHHC14, SPHK2, RPL6, D2HGDH, HS3ST1, KMT2C, EEPD1, PLCG1, SIN3B, PROK2, EXOSC5, TIAM2, PKD2L1, STK4, P3H2, LRP10, PHPT1, AMZ2, RALA, SDF2L1, IRAG2, RRS1, LYRM1, EIF4B, PPP1R15A, CFAP44, ATP6V1G2, CHSY1, GIMAP8, IGF1, FCER1G, DUS2, AOX1, ALOX5AP, DOCK5, AKR1C3, BEND6, FBXL20, UBE2J1, CASP1, PYCARD, TLR6, NOTCH3, ALDH3B1, BATF, CSRNP1, SPINT2, DPYSL3, ANKS1A, SLC1A5, PIR, ZMIZ2, RUSF1, NAA10, PLAC8, MT1E, PEBP1, PLGRKT, TNIP1, HCAR2, SLC2A3, TMEM94, DPY19L2, CUX1, STAT2, TMEM38B, PGAM4, PANX1, TCEAL9, LMO2, TMEM88, KCTD20, APBB3, SLAMF8, TCEAL8, ADGRE2, OSGIN1, PLBD2, SIDT1, HEY1, IQGAP2, OSBPL1A, PPIH, SLAMF9, GLS, GSTM2, C1QB, LRP12, FEM1C, FASN, RPUSD4, ST3GAL2, ARHGEF18, SLC39A8, SLC25A39, F3, NDUFA8, PLPP1, ARF4, PPP3CC, RPS13, NFKBIA, CD151, ARHGAP17, SDHB, LETMD1, NUP160, DMXL2, FNTB, PRKDC, PTPRM, RPS14, SLC16A3, LSM7, RPL17, IFNAR1, TMEM63A, SLC17A7, ANKRD9, TUBB3, HEATR1, RNF220, IGFBP7, NAV2, CD300C, PCMT1, ADGRE3, BMP6, ZNF524, HBEGF, CHAMP1, TERF2IP, SLC25A43, INSIG2, FCGRT, BIRC3, HAVCR2, DRC10, GPR68, ARL2, ARRB1, WDR75, ATN1, ATP6AP1, JUND, PPBP, CD226, HLX, PCBD1, FAM13A, ACTR5, ST6GAL1, HIGD1A, ITM2C, CD55, EML4, CD274, SBNO2, EMILIN2, SDC2, RPL13A, CCDC86, IDO1, RIOK3, CABIN1, GAL3ST4, GCH1, NR2C2, EZH2, IDE, LAPTM4B, OXLD1, FAM20C, H3-5, CMTM7, IMPA2, FN3KRP, ZMYND11, MUCL1, ODC1, ROGDI, RPS11, SLAMF7, ETS1, OLR1, PDE4B, CMBL, NDUFS7, SLC22A5, IFNGR1, PRRG4, NCR3LG1, COLGALT1, KLHL23, ATXN3, TMOD1, ERCC1, METTL1, IGFLR1, TNFAIP8, TSHZ3, MRFAP1L1, OGFOD3, HES5, FOXN3, NREP, RPL36, FRAT2, C1QBP, SLC41A2, WDR74, C3orf70, DNAJA1, GATD3, TSEN2, INSIG1, STK33, SRRM1, ALDH2, NRP2, ZNF74, SLC30A1, CXCL1, MRPS12, ABL1, ACSL1, LILRA3, NDEL1, HHEX, TP53INP2, HLA-A, UQCC2, SCAMP1, XAF1, DENND6B, SLC45A4, SMOX, AKR1C4, TGFBRAP1, BSDC1, PRPSAP1, PWP1, TRAPPC14, AKAP7, MAT2A, SNX11, RRP12, MS4A7, PRRC2C, MLPH, SEC61A1, ELL, EIF3G, MARCKSL1, ALOX5, HOMER3, RUVBL1, CLIP1, CITED1, IL1RN, HES4, ATP7B, PPIC, SLC7A5, ADAM17, ABI3, KCNK6, ADISSP, ATP5MC2, RRAGD, HCAR3, IDS, CHI3L2, AGO2, YPEL4, HLA-DMB, TXNDC5, MAFG, TSPAN7, RPL18, CCL23, L3MBTL3, NKTR, CNN2, CTSH, GAA, ACYP1, SLC20A1, MAST3, MNDA, RPL10A, AKR7A3, NDRG2, LRP3, FAM124A, CRELD2, SLC7A11, FGD2, KCNMA1, IRF8, FCGR2A, CCNE1, SLC27A1, GSPT1, DKC1, SLC16A6, FGD3, PPP2R2B, RAB31, ZMYM6, LRRC75B, MEF2C, SRSF7, PRDM8, RMDN3, CXCL2, AXL, SNRPF, GSE1, EFEMP2, EIF4G1, TM4SF1, SLC22A1, MS4A6A, EXOG, MPV17, METRNL, FAM111A, FCAMR, DNAJB9, RCBTB2, NAV1, WDR6, SIK3, CSF2, GBE1, NUP93, HNRNPA1, HIPK2, LRPAP1, TPI1, SLC44A1, FBL, NDUFS8, POLB, PANX2, MCOLN1, RAC2, PLEKHA7, SLC7A8, CES3, ASMTL, PLAU, SND1, DDX10, COL7A1, NFE2L2, COXFA4L3, UCHL1, PRNP, TLE5, ABCA1, MMS19, MT1M, NPEPL1, P4HA1, PNP, AP1G2, DHRS3, SLC3A2, SF3A3, PGGHG, LAMB3, TBCE, ZYX, TMEM126B, EIF1B, PLBD1, LGALS9, MAPK1IP1L, MTFP1, FOXD2, AP1B1, PFAS, SNU13, BHLHE41, NOXA1, KCNK12, UNKL, KCNJ5, KAT2A, GRN, DNMT1, GLB1L, LY86, SLC30A3, SLC36A1, UBAC1, GTPBP3, NLRP1, RNF166, MMP10, TAGLN, RAPGEFL1, HMGN1, C1orf162, NUB1, MAP3K7CL, PDK3, RALGAPA1, SLC25A19, RPL26, CD83, URI1, RUBCNL, GK5, SERTAD2, GLTP, ST3GAL4, ECHS1, CAT, KIAA0513, TRMT1, PCCB, TM6SF1, PAG1, LFNG, SCN1B, PJA2, RANBP10, CORO1C, RAI14, CHMP5, EMILIN1, BMP2, ADA, ACSS1, CD1E, BRSK1, NFKBIE, ELAPOR2, TM7SF2, PNPO, FUOM, SELENOM, APPL2, RPL3, SH2D3C, IL4I1, CACNB3, ZFYVE19, FILIP1L, MYOF, CEMIP, PLA2G15, AOAH, STAT5A, MAPK7, ASPH, IMP4, CLCF1, NHP2, AKIP1, EIF2A, CPSF1, CERS6, TMEM119, GEMIN4, ATG7, PLOD2, MCOLN2, VASH1, SERPINB8, RPL27, POMT1, TRAF3IP3, TARS1, SESTD1, SLC38A6, MIIP, QDPR, DYRK4, KLHDC9, DPH2, TLE3, WIPF3, COQ10A, CLEC16A, PPP1CB, MICALL1, CAMKK2, OSER1, MACROH2A1, DHRS1, BCL6, ATP6V0A1, PPP1CA, MAOA, SFXN4, MCUB, PDE4D, MGME1, PGS1, CCL20, ARLN, PYGB, RND3, YPEL5, PDGFB, CLK1, MAN2C1, PTGR1, TMEM45A, SYTL3, ERP27, IMPDH2, CASP5, GCKR, ADAP1, MIF, MBOAT7, TRABD, SHKBP1, ITGB5, UROS, S100A10, FARSA, ABL2, IL18BP, GLIS3, GJD3, FOLR2, SNN, DNAJB6, TMEM45B, SUSD6, PI4KA, EHD1, NEU4, GSTM1, LTA4H, TSPAN3, HM13, UBR4, ZDHHC8, ATP2C1, ENAH, SNX10, SOWAHC, DNAJC3, GALNT18, BCOR, TPCN1, BAG3, MLKL, NACC2, SBF1, PGM3, GLDN, ZFP36L2, ARRDC5, NME1-NME2, SLC18B1, CLCN6, TMC6, ARC, RAB11FIP1, UPB1, S100A8, STX1A, CTBS, RWDD2A, MSANTD3, CD1B, GIMAP4, S100A9, OSGIN2, CSGALNACT2, JARID2, CCM2L, MDP1, MCM6, CBX6, ALDH1A1, CYTH4, GREM1, NPRL2, HACD1, BACC1, SLC29A1, PLAUR, SPHK1, TENT5A, CTSK, PAICS, AKR1A1, KIFBP, GARRE1, FERRY3, HTR2B, TAGLN2, MAPK1, IL21R, LMNA, RPGR, NDP, KCNAB1, HOXD12, EGR1, GPAT4, AMDHD2, ARHGAP23, GCAT, CPNE8, ANAPC5, ZMYND15, CD82, PTGER2, AMPD3, C1QTNF1, CTNS, RPS18, IL10RB, MERTK, FOXO3, TTC3, SDS, MTURN, RPL12, NPTN, PPM1F, HSDL2, ASGR1, VKORC1, TSPYL2, TPD52, LAMC1, NCS1, CACNA2D3, GPR162, DUS3L, HBP1, MAP4K1, PRR5, PNPLA2, ARHGAP45, ARL6IP5, ACSL4, AFF1, TMEM52B, PRKX, TMEM109, GCLM, EIF3B, RPL35, BRI3, ERRFI1, QSOX1, PTPN1, TSPAN4, ABHD12, CES1, ENOSF1, TMEM50A, DUSP23, SCCPDH, DENND3, MFNG, COL13A1, STAT4, G3BP2, TRAF3IP2, TSNAX, APMAP, TOB1, CNKSR3, NOL6, CTSA, ULBP1, P4HA2, NARS1, HNRNPAB, IL3RA, THADA, CEMIP2, KYNU, NOL12, XPO1, CLEC5A, GPR82, TXNRD2, PARVG, DNAJB12, MGST2, HES2, SPSB1, HAMP, NCF4, ABTB2, PUS1, ACTN1, ASPSCR1, RPS23, CELF2, CELF6, PAGR1, PMVK, KDSR, MAP1LC3C, IL11RA, TUBA1B, PI3, PRR16, INPPL1, GAPT, NNAT, MT2A, PHF10, CDK5RAP2, MAEA, GRAP, PIEZO1, DMAC2, PHF14, RNF144B, CISH, ETV5, CHCHD6, HMBS, CALHM2, NIP7, TRAPPC6A, BTBD6, CFH, SRGAP2, BUD23, POLR3K, PLTP, RAB38, SLC1A3, CD320, ATP13A3, CD1C, STOX2, PIK3IP1, KANSL1, YBX3, PRELID3B, BMF, POLR1D, ANKRD22, RAB40B, SEMA4A, MBP, MCEMP1, MTHFD2L, AKNA, UBE2F, IDH2, SEMA4B, CXCL6, CD37, SYK, SIRAL2, ISCU, LDHB, CCNA1, RPL22, PARP9, MYH11, RASD1, MAP1LC3A, CXCL5, SVIL, SCARB2, COL23A1, CRIP1, PPP2CA, VNN1, AGPAT2, ATP6V0E2, ITSN1, HLA-DQA1, DNAAF1, NECTIN4, ADORA3, SERTAD1, SH2B3, ZKSCAN4, OGDH, CTHRC1, TNPO1, C1QA, FCAR, VAT1, CD58, COA3, SEMA6B, TP53I3, CLNS1A, SHPK, ING5, DTX2, CCL3, PLEKHG2, CLN8, PUM3, VAMP8, DSC2, PSMB8, RASL10A, PHF1, EIF5, PELI2, FLT3, GPR137B, BRPF3, RPL18A, ALG3, IL1B, PRDX6, CKAP4, BAZ1A, ANKRD33, TNFRSF21, SRSF8, C1orf122, TBC1D14, TIMM21, APIP, THOC1, MRPS6, BCS1L, PHB1, MCTP1, TCEAL4, NFKB1, CDC42EP2, EPHB2, MICAL1, TLNRD1, MAFF, LRP8, SETDB2, FLVCR2, CAB39, TMEM106A, PRDX1, ITPK1, GIMAP5, TMEM218, SPIDR, PTGS2, SOCS2, NAPRT, PPP1R18, CAPN1, SPOP, F13A1, TM9SF4, UBXN11, BAIAP2L1, NUCLEOLIN, DUSP6, GGA2, RACK1, C1orf115, ADCY3, SLC38A2, ARID3A, DNAJA4, GCNT1, TNS1, SLC16A5, ANKMY1, ADGRA2, LAMA5, EIF2B4, ZDHHC16, IRAK1, MTSS1, MTO1, CXCL10, MACROH2A2, TUBGCP2, PDXK, C1RL, VMO1, OSTM1, ZNF581, PHF20L1, MTHFR, SPSB2, SLC66A3, RGS10, HLA-F, EDN1, LILRB2, RCSD1, CPD, RIPK2, MVP, TOP3A, PPARG, NSMAF, KCNQ2, PSMB10, FAM107B, LNPK, ICA1, RFTN1, CMC2, MCM2, TRIM36, DDA1, PAOX, DNPH1, TNIP3, DRAM1, SERINC1, STARD3NL, CALU, CEP135, RUNX3, ERAP2, ZBTB17, SEMA4D, FYN, DNAJC10, HK1, AHCTF1, ASB13, CLIP2, TOMM20, IFIT3, DPEP2, BTG2, ZZZ3, RHOT1, EBF1, EIF3D, PDHX, SERGEF, PFKP, CREB3L2, FCRLB, TRAPPC2L, RPUSD2, PID1, TLE4, ACAT2, PPP2R5D, ZMAT3, RAD51AP1, RAB40C, SASH1, NDNF, CTNNB1, FOSB, LILRB1, COA1, FXYD6, VASP, SLC68A1, BTG1, DNASE2, NOCT, EIF4E3, ALDH1A3, NDST1, CDC37, HACL2, ZFAND5, SERPINB6, RENBP, NT5C3B, IFI16, NDUFB7, SDAD1, MBOAT1, PGRMC1, VPS9D1, WAC, DCPH1, GFM1, WSB1, SIGLEC10, DNAJB5, NECTIN2, TMBIM1, EBI3, ILF3, IL19, CMKLR1, SRXN1, EREG, APOC1, ITPKB, CIITA, DHX37, REPS2, ACCS, MS4A14, PIM2, SMTN, TMEM192, AGPAT5, ARHGAP15, PTGIR, PSD3, NIBAN2, ATP6V1H, GSDMA, RHOBTB3, TRIP6, TRIM44, ARHGAP22, ULK3, ARMC7, CDC42SE1, TMEM243, PCBP4, CSAD, DYNLT2B, LRSAM1, THAP11, OSBPL5, FRMD4A, MUC1, CEP192, ADO, HSD17B8, NCOA4, ZDHHC7, TAB1, GRAMD1A, EIF3L, ZBTB43, CIAO1, EIF3E, PIF1, ELMO1, VPS37B, ANAPC4, PPP1CC, PPFIBP2, ABCC5, EEF1G, SOD2, TNFRSF1B, PTPN12, PLAAT4, TTC27, GATD1, ACY1, PCSK5, IDUA, NLRC4, EGLN1, KLHDC4, GOLM2, MFSD1, BTN3A3, WWC3, OSBPL3, GART, MCCC1, TTC39C, GFPT2, RAB5A, DCAF6, NDUFV1, CMIP, KIAA1191, ETS2, TTLL12, CLEC10A, THBS1, TRIP10, IFI30, CREG1, BCL3, AHCY, KIF13B, NDST2, CDK4, GALK1, HLA-B, ASCL2, RASAL1, GFOD1, CBLN1, TSPO, MMP12, DDX41, SPAG9, MTHFD2, ERCC2, TIPARP, APBB1IP, WDR12, CDK10, IL24, TIFAB, BEAN1, CYBB, CERS5, CHCHD10, ASCC2, AK4, ZNF319, UBAP1, TNFRSF6B, NFAT5, ARNT2, INF2, STX11, CRADD, FKBP5, HS3ST2, CDKN1A, TXNRD1, SLC38A1, PFKFB3, GLRX, UAP1L1, SPTAN1, TMEM268, CCL2, TLR2, PGD, CDC42EP4, CD1A, SGK1, DENND5B, KANK1, INTS9, LLGL1, PECAM1, MAPRE3, PXYLP1, ERLEC1, ALDH7A1, POR, KIF5B, METAP1, IFFO1, ACTR1B, HDDC3, UGP2, GPNMB, TANK, XPO6, SLFN11, CAMTA1, CD40, MRPS27, DPP9, GEMIN6, SMARCC2, PITHD1, RPLP1, DUSP5, PRKAA1, RPS6, TRIM24, PGM1, PLP2, RUNDC3A, CMTM8, BRMS1, CAD, TMEM150A, CRISPLD2, SGPP2, ANKRD34A, OTULINL, TNFSF10, SPATS2L, PTPN6, RGS12, ARMCX1, ARRDC4, SCAMP3, SRGAP3, HSP90B1, PUF60, RAB7B, LRRC38, CD48, RASSF2, AARS1, CASP7, CDK5RAP1, VSIR, SESN3, HADH, CRYZ, NEFM, LCP1, LRPPRC, ABCC1, STEAP1B, PAQR4, STXBP5, TEX2, CDAN1, GSTT1, GALT, GAMT, GRPEL1, EPAS1, RNF130, SLC6A6, SNX6, SLC17A9, STK39, SLC25A23, CCDC134, HSPD1, CD163L1, TMEM158, SLC11A1, ZNF395, CARD9, ABHD10, LAD1, KIAA0930, TMEM50B, CCL19, ADAP2, MICOS13, RGS18, RPP25, RILPL2, SCIMP, SAMSN1, EIF2S3, TMEM147, LPCAT1, SERPINB2, PDLIM7, A4GALT, BANF1, CUTA, TCEAL3, NR4A2, PRDX5, ZC3H12A, ALCAM, CD4, STK26, EEF2K, RAB8B, ACO1, GADD45B, P2RX7, MLLT11, NTPCR, LGALS3BP, AKR7A2, CHMP1B, NAB1, CHPF, RGS1, CIPC, TTYH3, RHBDF1, CNDP2, NTAN1, RSRC2, TLN2, TYMP, TRIM28, FJX1, RPS3, LPAR3, SCML1, MPP1, FERMT2, ZBTB46, NPTX2, SRGN, RTL8C, LPAR6, DPP7, SERPINF1, ARHGAP19, NRIP3, LHFPL6, DGLUCY, MCEE, BNIP3L, MMP7, NAGK, NFKBIZ, C1QC, FPR2, DCUN1D3, SNCA, SLC2A5, ARHGDIB, ARHGEF6, CUL9, BIRC2, GLIPR2, PNPLA6, SOD1, GLA, LCOR, POLR1E, TFPI, GUSB, HSPH1, OSBPL7, ACP5, ATL3, PECR, ANXA5, SMPD1, H1-0, SNX5, CCDC170, SLITRK4, ANXA1, RHBDD2, MYH9, PTEN, GLIPR1, CSF2RB, INTS3, TLN1, RAB3IL1, SLC2A9, SAMD9L, SMPDL3A, TMEM132A, PRKCA, PRMT1, FBXO32, RPF2, SUMO3, SLC7A6, ANO6, GNPDA1, CD36, CYB561, BAIAP2, DCP1A, FGFRL1, DDB1, FRMD6, RPS6KA3, HLTF, POLE3, PRXL2A, NME4, FAAP100, ERP29, TNFAIP6, SMCO4, SLAMF6, KNOP1, MZF1, GAB2, IFIT1, MRPL2, RPL19, CANX, HLA-DPA1, KCNJ15, CD74, CTDSPL, PLAGL2, MAD1L1, P2RX1, SH3GLB1, PIM3, ZDHHC18, ANKFY1, TMEM51, CTTN, SIPA1, SERBP1, SERPINH1, BCL2L2, TMEM62, CSK, EPB41L2, GGCT, GAS6, CA12, WDR45B, CLEC4D, LTBR, SLC23A2, CORO7, UNC93B1, PEDS1, APP, STRN3, SLC33A2, IL15RA, SYTL2, VPS37C, ACVR1B, GK, BPHL, TNFRSF12A, SARS2, PTPN2, GEM, CCM2, IVNS1ABP, CPVL, WDR18, NLN, AHNAK, HLA-DRA, EVA1B, RNPEP, COMMD9, TMEM39B, OPRL1, PFKL, EFNB2, SMARCA2, SPINT1, TIMP1, KLF9, DISC1, NCOA1, DACT3, CCDC57, WIPF1, ZRSR2, SH3PXD2A, HS1BP3, C12orf76, VIM, MXD1, MPZL1, FYB1, KCNJ2, BCL2, CDKN2B, HIGD2A, NQO1, XPO5, MYDGF, TTF2, DDX1, DDT, WDR91, SUCLG2, ZSWIM4, FES, CHKB, BEX3, OLIG1, DRAP1, ASAP1, PAQR7, MYO7A, NPRL3, ZNF593, AP3B2, RPSA, SRF, RPL15, CFD, FOSL1, LHX2, LEPROTL1, ENTPD6, IL7R, ANKDD1A, SEC61G, PICK1, STEAP3, USB1, RNF24, ENTPD4, BST2, SH3PXD2B, P4HTM, DOCK2, ORAI1, ATF3, RAB32, DDX59, MPC2, SIX5, SMAD6, SLC40A1, CLEC4E, HNMT, ZNF362, TLR7, LITAF, LILRB5, UBE2H, NSFL1C, ADARB1, NUPR1, MT1H, RNF145, KLHL21, SLC5A6, DYNLT3, NAGLU, ACVR1, IDH3B, TBK1, ENTR1, MAP2K1, FGL2, ADCY7, LMNB2, HIVEP1, NPM3, PRKAR1A, RASAL3, MAN1B1, ATOX1, BICRAL, CPEB4, CKB, RET, RNASET2, CCDC50, SLC43A2, H2AC20, SELENOK, CLDN12, TWSG1, BCAT1, ANKRD35, MAPKAPK2, ADM, ARHGAP9, CSRP2, ACKR3, WFS1, FOXRED2, PLAGL1, ERC1, EID3, H2BC5, NRARP, BTK, HPS3, PLXNA1, NUP214, GLRX5, SLC37A4, EEF2, GRAMD2B, RPS15, HDHD5, PHLDA1, TACSTD2, ATP6V0A2, TRAP1, VDAC3, MAN1C1, STK40, KLHDC8B, MRAS, TECR, TYSND1, STEAP1, GMDS, BAMBI, SRA1, DENND1B, SDSL, TESC, FAM117B, ADAMDEC1, WNT6, RHOC, FAU, PCCA, MCL1, CD38, WNT5A, USP22, PHACTR1, TBC1D9, PRKCB, SPRED2, VCAN, SERPINE2, PRSS53, SARAF, WTAP, INPP5D, TRAF5, NUBP1, KCNMB3, PHF13, DNAJA3, TCN2, HLA-DRB4, PARVB, ATM, JAML, FPR3, SLCO2B1, ADORA2A, SELENOP, DUSP1, MIDN, IKBKE, GAPDH, ST6GALNAC2, HTRA2, NDUFV2, ENTREP1, SLCO4A1, HIF1A, CSF3R, CYP2S1, MGST1, ST3GAL5, SELENOT, ZHX2, NOP53, CITED2, CIAO2A, HSPE1, PAQR8, MFSD2A, ENGASE, MB21D2, SLF2, AP2A2, ATIC, BOK, PTGFRN, MAP2K4, STAC, EPB41L3, WASF2, SNX8, HK2, TXNDC11, TAF6L, PSMB9, BNC2, C11orf96, EXT1, CDCA7L, TGIF1, PARP1, KLHL22, CHST13, AURKAIP1, NR1H3, TNFSF9, AHR, PLEKHA2, SDC4, GNA12, MAD2L2, ARK2C, BSCL2, RPS9, TMEM160, MYO9B, NAT10, PPM1N, DSTN, SRM, EMC7, ATP5MC1, ADGRE1, ZNF689, NAMPT, MAMLD1, PLXDC2, RANBP1, GPR65, FBXO33, RASL11A, POC5, TMEM86A, TMEM37, NOAZFP, MYADM, MRPL12, DESI1, PNMA2, LDHA, WWP1, HAUS7, HCK, MT1X, DAGLB, NR2F6, DUSP2, CDR2L, TMEM219, MT1A, MT1F, PFN1, CNIH4, SP110, YWHAH, REPIN1, SPRED1, GYS1, GPR84, ABHD17C, OPA3, LPAR5, SORT1, CYP26A1, ATP5F1D, BTN3A2, EEF1AKMT3, YRDC, ARID5B, ZFAND2A, PCNX1, ADA2, RGS19, MAP2K3, LYL1, ATF5, JMJD8, HLA-E, OSM, RIPK3, VEGFA, PKM, MAPK6, ZFYVE26, BIN1, CORO2A, HESX1, SEMA3A, PARL, KIF1B, CYBRD1, SULF2, STN1, HERC4, SUOX, VEGFB, MATK, ELL2, BORCS6, PMFBP1, SLC9A9, MMP14, FZD2, CHPT1, LRIG1, DOP1B, CNST, ACP2, CYB5R3, DDX39A, TAX1BP1, CCL13, CXCL8, DENND2D, RARA, SLC45A3, TTC7A, HSD17B14, VCL, PIGA, CENPB, DYSF, TESK2, GRAMD4, SHISA5, CCND3, MRTO4, SLC22A23, CYFIP1, ARHGAP24, PPP1R21, IL6, H2AC6, AQP9, CLEC2D, RPP21, DCBLD1, WLS, CTSF, HTRA4, SERPING1, RYBP, NEURL2, ICAM5, RAD51, SFXN5, DCANP1, SAMD10, ALDH3A2, TBC1D7, ERO1A, OAT, TMEM44, PHLDB1, RPL4, NANOS3, SNRPN, CFB, CXCR5, RNF44, CTSS, PPM1G, SLC8A1, ITGA5, HLA-DPB1, PNPLA7, FAXDC2, GCHFR, EPHX1, CLDN23, BTG3, ECH1, TOR3A, PLEKHH1, PTAFR, APRT, TBC1D2, SCG5, PTOV1, LRRC25, SPPL2A, DGCR6, ECHDC3, VARS1, HILPDA, UQCC1, TOMM40, RASSF7, NT5C, KCTD5, PWWP2B, C17orf58, SS18, ATP2A3, ADAM10, RAB29, MARK2, RASGRP3, COQ10B, RASSF1, CEBPA, PLSCR1, SMS, GALM, PMM2, DEAF1, CLDND1, GAS2L3, GNG7, EPDR1, UBL4A, CARM1, EIF3M, LDAF1, HERPUD1, NLRP3, LYSMD2, PHF11, PIP4K2A, PTTG2, RNF135, NFIL3, RAB3IP, BRAT1, GPR132, NISCH, CUEDC1, ZBTB4, NIBAN1, TLR5, CD14, DDX47, SHMT1, ZP3, NAP1L4, SORBS3, LRRC32, SLC39A3, SGF29, SEL1L3, KHDRBS3, OTUD1, ITPRIPL2, ZNF704, IFIT2, OLFML2B, SCARB1, MT1G, PIN1, PLPP3, ATOSB, ZNFX1, PLSCR3, GJB2, MMP25, COMMD6, FBXO21, PRKCH, CDC16, TNC, ATL1, KDM6B, CXCR4, THEM6, ZBED1, AFG3L2, PSTPIP2, ARRDC3, UBE2G2, HSP90AB1, CYP27B1, LIN7A, SGCG, CTSC, AKAP11, MMGT1, TNFAIP3, MXI1, TREM1, TPM2, EBAG9, TTC39B, MIF4GD, CBLB, SLC8B1, GIMAP7, IER3, PAFAH1B3, NDUFS3, NEURL4, DISP1, PAPSS1, PACSIN2, KCNN4, TNFRSF14, UGDH, TRAF1, RAB20, SAMM50, ATP5F1A, FKBP4, PPP1R13B, ARHGAP25, ANTXR2, PHYH, NUDT14, ZFAND6, CSRNP2, GATM, P2RY11, VAMP1, AP4B1, LSM2, KCTD15, SULT1A1, FKBP1A, IL16, ATP1B3, FBP1, ABHD8, ITPR3, LRRC8D, ABTB3, RB1CC1, CYTIP, DENND11, NCF1, RIMS3, EVL, BANP, SSH3, RRAD, EIF4G2, DIMT1, AK2, COMMD4, IFITM3, SHMT2, HLA-DMA, PCYOX1, SELENOW, PAK1, ZNF470, GPR141, SLC2A14, MVB12B, DDX19A, N4BP1, IDH3G, TGM2, EEF1B2, MCM3, ADHFE1, KCNJ4, ITPA, CCL1, DDX55, USPL1, PTPRE, UBE2L6, SERPINB1, SNRPD2, CSRP1, MAP3K8, C2, MT3, SLC46A3, SNX25, ICAM2, CCDC6, LYN, TNFSF12, SESN1, GBGT1, MAF, CHST15, TOP1MT, RAI1, GPR35, TIMCC, SERPINE1, TRIB1, PALLD, PTPRF, TMEM97, CSF1R, LRRK2, SLC38A7, CAVIN1, MRPL18, HPRT1, B4GALT5, IL13RA1, PGAP3, MPPE1, UQCRH, GALR1, NDRG1, TNK2, SLAMF1, ENPP2, BAG6, ZFX, LSS, LIMK2, ARHGAP30, UCK2, FUCA1, TPMT, PSTPIP1, ID1, CYB5D1, SOCS3, MAP3K20, KCNJ12, TMEM138, PRCP, SLC8A3, PLAC9, CALD1, IGF2BP2, ATP5ME, TSEN15, PLCL1, MRPS25, TMEM140, ZNF573, SPRY2, EIF2AK2, GNA15, ATP5PD, SPIRE1, CD302, SC5D, CDK5RAP3, TNFAIP2, FNDC4, KBTBD8, AZIN1, COBLL1, TPST2, ABCE1, BBS4, ANGPTL4, GPHN, TNFSF13B, SLC31A2, CNRIP1, SLC48A1, CRIM1, UBE2G1, CAMK2G, NCOA7, NCOR2, ANKRD46, SSH2, CSNK1E, RUNX1, MRPL23, FARP1, PHF21A, AGRN, RPS5, DNAAF9, PSMA6, LIMS1, SLC9B2, SYT11, TGFA, DCTD, UBE2K, GHDC, DEF6, ARL5A, PTPRO, LUZP1, PDPR, REEP4, KLF11, SPATA7, NMRAL1, SNX29, BASP1, MIMS2, RERE, POLRMT, MGLL, PAPSS2, CLDN7, HEBP1, GTPBP6, SLC25A37, ITGAV, CD84, HLA-DOA, COA7, CLEC4A, DAP3, HSPA6, SCAP, GAS7, SRPRB, GALNT1, HMOX1, CDC25B, RNASE1, NRROS, GNB4, MACIR, SERPINB9, PDIA6, USP3, SERPINB7, AMT, SIRPA, MMD, FKBP15, SLC27A3, ADRB2, ELP3, NSF, CD47, RAB13, PER3, GPS1, IMP3, ITPRIP, CLEC1A, RAB9A, DTNA, PLCXD1, GNPTG, ARHGAP4, CRLF3, GFRA2, LAMB2, MCM3AP, STAB1, MOV10, CLYBL, DDIT4, GLMP, MYO1G, NAAA, F12, CDCA4, FBXO30, TPST1, RHBDL1, GPSM1, ABCA7, CBLN3, LYAR, MYO5C, ZCCHC24, SLC12A9, CYC1, MYBPC3, MRPL41, TUBB6, ACAT1, SOCS1, RPL27A, RPL5, ARHGAP20, FXYD5, RAB21, SIDT2, DCTPP1, BLVRA, BHLHE40, ITGB8, YBX1, DNAJB1, PGK1, ACOD1, RIPOR1, PTGS1, COMP, FLOT1, MID1IP1, PRKCQ, PICALM, LPAR1, IRAK2, QSOX2, UPP1, LGMN, MAPKAPK3, DYRK2, NXT1, IFITM2, C2CD4B, BTN3A1, RABEPK, P2RY8, PRDM1, CYP1B1, SUPT5H, NDUFB10, HSP90AA1, METTL17, HAGHL, HENMT1, OSGEP, GPATCH4, PPM1H, CILK1, PRMT2IP, RHPN2, TNRC6C, RARRES1, KCNK4, MSC, SLC15A4, PLA2G12B, RITA1, SHANK3, SSBP2, NADK, ANKRD10, HEG1, FCN1, MGAT1, DNER, ARFGAP3, RPL32, TUBB, ESYT1, C2CD2, PENK, DSE, IQCK, NHLRC3, GADD45A, G0S2, IL1A, EPSTI1, E2F7, RNF13, YWHAG, CHIC2, OSBPL8, SLC2A6, EGR2, SORL1, TRAM2, MMP19, TBC1D10C, MOB3B, CARNS1, FOXN2, CD300LF, RCAN1, GM2A, TSFM, PMP22, BNIP3, PILRA, VAV3, PARP12, CDKN2D, TMEM217, LIPA, SLC29A3, THOC6, IPO11, EVI2B, H2AJ, MT1B, SERPINA1, MAP3K6, HSPB1, PON2, PIM1, LTC4S, SNX2, ADCK2, ADAMTSL4, SPATA20, USP13, RPS6KA2, TRIM32, TNIP2, UBA7, ENC1, CLIC4, MRPS18B, SLC30A2, DHDH, TSPAN32, SMARCD2, MRI1, FAM50A, CCDC106, HACD3, HSPA2, BCAS4, GPR183, LY9, QPCT

Column: pone.0068415.s017.xlsx-Jurkat-Table_S4_The_differentially_expressed_genes_in_Jurkat_cells_after_10µg_ml_ZnO-1_exposure; pone.0068415.s017.xlsx-Jurkat-Unnamed_16
Caption: , **Table S4**  The differentially expressed genes in the Illumina study. (XLSX)  Click here for additional data file
Genes (887): SPRY1, TNFAIP1, MRPL50, FTH1, GTF3C3, RPL28, ZBTB14, SURF6, SLC1A5, MBNL1, ZYX, ALDH3B2, GPANK1, ABCB10, SYNCRIP, CNTRL, MYB, EVPL, CLASP1, NUP35, SNIP1, ZNF197, NPRL3, SYF2, SETX, MYCN, TNFRSF10B, ZBTB34, AHSA1, AP4B1, FOS, ASNS, ISCA1, SLC1A4, CRLF3, ID2, DNAJA1, HSD17B11, NBL1, HSPA6, NONO, TCEAL9, DEDD2, BTG2, TBL1X, LPCAT1, WDR6, HSPA5, RIOK1, CTSD, ABT1, VEGFA, B4GALT5, PRPF4, MATR3, GARRE1, ZNF286A, MAFG, DFFB, NPTN, LGALS8, MYC, NDE1, USP36, TTC4, PCK2, DENND5A, GRPEL1, TXLNA, MAFF, NAA15, LEO1, GIMAP7, PARP12, TYSND1, HOXA6, S100A10, ZNF24, NIFK, WDR36, SUPT5H, SLC25A3, SMAD6, CDKN1A, NKIRAS1, SLC40A1, NTRK1, RDH13, SNRK, VAMP8, GPR180, TNPO3, SLC2A1, CLIP4, TAF7, HEATR3, ZNF548, HEATR6, CDKN1B, NKTR, PUDP, UBE2H, VMP1, THNSL1, CHRNA3, METTL16, TMEM31, GADD45B, TMEM185B, MRPS6, ZSWIM8, AK2, ZBTB43, MC1R, NSF, RPUSD2, DCUN1D3, CELSR3, DHFR2, JADE2, PCBD1, PMAIP1, GPATCH2, RELB, PHF23, BBX, VLDLR, KLHL28, RALGDS, UBALD2, H2BC12, BEST1, SMIM14, BAG3, ERCC6L2, YARS2, TSPYL4, PAK2, SLC25A12, PPP1R10, CIAO1, TIPARP, NCOA7, HSPD1, NUDT16L1, TENT5A, MRGBP, NKX3-1, STX1A, PRIM2, C2orf42, DYNC1LI2, PUS1, OSER1, NPL, SON, ATP2A3, RHBDD2, SLC31A2, FJX1, UBQLN2, DYRK1A, ZCCHC8, RASD1, SLC7A11, CHCHD4, INSIG1, VPS36, TTF1, TBPL1, NAA25, DAGLB, ATP6V1G2, GAR1, HYAL2, DUSP1, PPP2R2B, CXCR3, GEMIN4, ENTPD4, POLR1B, TRIB3, POLR3H, LGMN, SGK1, NDST3, SERPINH1, CSRP2, LRRC61, CDC25B, SLC6A9, LFNG, XYLT2, PTGER4, MT1A, TCTN1, EMP3, CHMP1B, ADM2, TSKU, FTL, SHMT2, LTA, NUDT9, MT1H, TRAF2, SPTY2D1, SESN2, IQCB1, DNAJB6, SDE2, RAPGEFL1, CDS1, SLC30A2, KDM6A, FAM107B, SCO2, TBC1D16, FGD3, RPUSD1, CBX4, PRDM13, APPBP2, DHDH, DRC2, MRPL57, NIBAN1, HSPA4L, RNF38, ATF7IP2, GRAMD4, CTH, SOX4, TSHZ1, CENPF, EIF5, CASP7, HNRNPA1, HLA-A, SLC7A1, STIP1, ILF3, METTL3, ZNF512B, PPAN, RRS1, RRP15, DIS3L, HNRNPDL, ZNF763, ATXN7L2, SCYL2, OSGEPL1, ZFYVE21, GTF3C2, LYAR, NANP, RANGAP1, ANKRD11, DBNDD2, OGFR, DDIT4, CD1D, FEM1A, CYFIP1, AEN, NKG7, ICAM3, JUND, PIK3R1, TRIM8, NFE2L3, LDLR, DNAJC3, YIPF1, CD2, PNO1, OGT, SPSB3, DDX31, GNL3, TMEM177, CHRNA5, ANKZF1, PTP4A2, ZSWIM6, UBC, CBLB, TM6SF1, PPP2CB, PHC2, BTG1, CCDC127, ZNF616, DBP, CEP20, LAMP3, KLF2, NRROS, PYM1, OSGIN1, GOLGA3, ASTE1, SPRY4, FAR1, PDE4D, PTGES3, TFB2M, CAND2, MAST3, TRIB2, RBM17, CBY1, ENSA, CIPC, MACO1, ARHGEF10, HSPA1A, LTV1, MXD1, DNAJB2, ZNF627, EIF4A3, FBXO11, HYOU1, HYCC2, HSD17B7, GPN1, DUSP10, CEBPG, FBXL20, SLC61A1, SLC2A3, PDSS1, SLC45A3, SLC7A5, PGAM5, MT1X, AARS1, ELAC2, NOPCHAP1, KCNRG, LRFN3, MICAL1, ZFAND2A, SGSH, TXNIP, EP400, HSP90AB1, SCML1, HNRNPAB, FICD, TMEM86B, PMM2, SH2B3, HMGN2, HIKESHI, GIMAP6, TRIM26, SCRIB, SHC1, MCL1, SSH3, SLC15A4, FAM133B, TRIM28, ADSS2, FRAT1, TRABD, COL1A1, B3GNT6, BAMBI, TRIM68, PFKM, E2F5, PMEPA1, DBNDD1, GIMAP5, ARID4B, NFKBIZ, CHTOP, HMGN4, ATF3, RORA, PSMD5, ERP27, PGGHG, EFNB2, ZFP36, TSC22D3, TNRC6B, FERMT2, MBP, ZMIZ1, RGS2, UBA7, SUGT1, TMEM154, CLK3, MRPS26, HSPE1, PTRH2, VPS37D, SPG21, MRPL18, MALSU1, ISOC1, CDKN2C, H2AC18, RLIG1, RNF103, POLQ, MIX23, TSPYL2, SLC9A1, P2RY11, SKA1, PSPH, EXOG, TIMM44, NOL6, KLHL25, STAT2, GTPBP4, SERTAD1, PRMT2IP, TAX1BP1, BEND4, TTLL3, PLAC8L1, SLC3A2, DRC4, NOP16, DORIP1, RHBDL1, UBR2, RWDD1, H4C8, CHORDC1, BRAT1, OTULIN, CD3G, POGK, BIRC3, HSPA1B, NOLC1, ARL5B, SLC38A10, STK40, PLOD3, MBOAT7, MOB3A, PTPRE, DOLK, ETNK1, ZMYND19, ZC3H12A, SLC25A19, KLHL12, SAT1, MKNK2, PPRC1, LRRC14, LRRC47, NOL11, ZNF275, MYADM, ARHGEF16, MCU, RAC2, RAB23, SARAF, MIDN, MTF1, DNASE2, TNFRSF1A, RGPD1, DUSP5, MCUR1, HBP1, STC2, ZNF408, MT1E, CEBPB, PELP1, GRPEL2, UBR4, PAN2, YPEL5, SUV39H1, MCRIP2, SH3TC1, NKRF, B3GALT6, TNFRSF8, DPH2, TREML2, NUDC, NECAP2, GFM1, ELOA, HAGHL, CCNC, ITGA4, CYBC1, ITPRIP, TMEM97, TMEM70, ZNF576, RUNX3, MTHFD2, LYSMD2, IMP3, RNF144B, RGPD2, MYLIP, XBP1, SC5D, USP44, RAET1G, RDH14, TPD52, POLR1G, GSE1, BTG3, FBXO32, SLF2, SRSF1, CDKN3, HERC4, ZSCAN26, ZNF564, NSUN2, ZSWIM4, CKAP2, PFAS, RBM4B, ESS2, GET1, RUNX1, CEPT1, MAP6D1, ULBP1, CTRL, SHQ1, HMMR, GEMIN6, CD69, HSPA9, KLF6, TIGD5, MEPCE, AKIRIN1, PI4K2B, BSDC1, ULK1, LTB, VWCE, SLCO4A1, UBB, FBXO8, CCN1, BRPF3, MAPK1, ABCE1, GPATCH4, TCFL5, CHD1, HBEGF, BYSL, PELI1, IL9R, BEX1, CCT6A, DRG1, TSR1, TLE4, LMO4, RRP1B, VRK3, ANKRD37, TUBB3, MVP, FGFR3, ATP2C1, JAM3, CREBRF, VAMP4, YWHAZ, IL7R, SPSB2, IRX5, POU3F2, PNCK, TRIM33, OSBPL5, PSAT1, ZBED5, ETV5, CACYBP, POU4F1, TMEM131L, NME3, CDK11A, MORF4L2, MED8, POLRMT, DDX23, ZNF410, SLCO3A1, AIFM1, ACTA1, PELO, CPEB3, CCDC12, VANGL1, EARS2, USPL1, PHAX, P2RY8, MT2A, MDK, TUBGCP5, ACTR5, SPRED2, NOTCH1, FOXO3, CHST15, GABARAPL1, DPY19L1, CHCHD10, STX5, ATPSCKMT, SLC38A2, CGN, HSPH1, CLK1, DDIT3, ZFAND3, PTPDC1, FAM13A, MATCAP2, HRK, FOXC1, ARK2C, CHFR, CSRNP2, TIMM21, MAK16, YPEL2, RCL1, CCR7, WAC, CKS2, ANKFY1, SERPINE2, NOC3L, PRKDC, CLCN6, HINFP, ENTR1, FASTKD2, CHST7, FYN, NPAS4, SDHAF3, DUSP8, IL18BP, HSP90AA1, GALNT4, ZNF394, HNRNPM, SNX3, BEX4, CD1A, ANKRA2, ZNF16, CXCR4, JMJD1C, NUCB1, ZNF436, USP30, CHAC1, TRIM38, METTL13, TSEN15, ZC3HAV1, VPS37B, SRSF2, RGS16, PKMYT1, TPD52L2, CENPA, UBL4A, DOK2, NXT1, ACADVL, PRCC, CHIC2, BMP4, METTL25B, PARVG, RBM12, GCLM, MAP1LC3B, FNIP1, FAM149A, BEX2, H2AX, ASPH, ARL5A, MARS2, HSPB1, ISG20, DDX55, URB2, CD1E, GFOD2, BANP, CILK1, FHL2, MICB, EPG5, ODAD4, STING1, PNLDC1, RIMS3, PHF14, PTPRC, HERPUD1, MBNL2, IER5, CYP26A1, ZBTB21, LGALS1, CYLD, DDX46, PHC3, FKBP4, SLA, PUS7, VIM, FAM53C, PALM2AKAP2, METTL1, PPM1H, CACNA1H, UBE2Q1, CASP9, CARS1, YARS1, BCL6, TOB1, ZNF182, PIGA, FCGRT, UBE2G2, ZBTB17, TADA1, DNAJB9, GRWD1, TMEM41B, ABHD3, KIF5B, ENDOD1, FBXO46, DNAJC27, SOX11, GLIPR1, RYBP, PITPNM1, CBS, SHANK3, DDX47, PLCH2, PAK1IP1, GPBP1, MT1G, TSEN2, SLC30A1, GPAT4, MYT1, C12orf43, ETS2, TNFRSF21, ACTG2, CSRP1, SOCS2, ALKBH2, PALLD, JUN, ZNF365, FERMT3, CRYGS, RASGRP2, ATOSA, MSX1, MT1F, GPT2, CRIP2, IRX3, CABCOCO1, MMACHC, CLIC4, EFEMP1, CCDC117, RSL24D1, COLGALT2, MAT2B, HMGCS1, BRIX1, ANXA2, PPP1R15A, STK17B, CHST12, OPRL1, SLU7, MXD4, DHX33, SAC3D1, SPR, RCC1, PTPN6, POLR1C, ATXN2L, DGCR2, EGR1, GNG4, ZKSCAN4, EXOSC4, ARL4A, PRNP, VEZT, APBA3, THAP11, DNAJB1, WDR37, DEF8, CYP2R1, PLOD1, RHEBL1, ASB13, CNBP, TARS1, CHD2, BCL11B, MTCH1, RPL10L, AMH, IDNK, IARS1, PLEKHA3, AKR1C3, HBA2, AMD1, SACK1D, ITPRIPL1, TMEM71, MYO1G, TM2D3, FXR1, ST3GAL6, MSH6, PDE12, TRIM36, SGSM3, CCDC86, HSPA4, BUD31, UCP1, FASTKD4, DLAT, MASTL, PAX6, CNN2, FOSB, SIX6, GCC1, TM7SF3, SOSTDC1, TICRR, TYW2, CCNB1IP1, UBASH3B, PAGR1, CCDC28A, CLDN12
